Paper: PMC3592825
Source: Rummagene, which extracts columns of genes from supplementary tables. Genes are given as human symbols even where the study used another organism, and not in the table's order.

Column: pone.0058424.pdf-1-Unnamed_0
Genes (10): KIT, ANPEP, NCAM1, CD7, IL3RA, ITGB2, CD52, CD34, CD19, MME
